Paper: PMC2883950 (part 2 of 2)
Gene lists read by software from the paper's tables and supplementary files (Rummagene). Names were converted to human gene symbols, whatever the organism studied; row order is not kept.

Column: E10-01-0018_TableS02.xls-Methylated_genes_in_MPC-only-Unnamed_1
Caption: [Supplemental Materials]
Genes (176): ABCA2, ABCB6, ABHD8, ACAP3, ACER3, ADAMTS10, ADAMTSL3, ADCY4, AGXT2, AHCY, AKIP1, ALS2CL, AMOTL2, AMZ1, ANAPC16, ASCC1, ATP5F1D, ATRN, BEX1, BMP10, BTF3, C12orf57, CATSPER2, CBARP, CCDC110, CCDC88B, CDR2L, CHAD, CHCT1, CLC, CMTM5, CMTM7, CMTM8, CNTFR, COBL, COPZ2, COXFA4L2, CPEB4, CSNK1D, CYP26C1, DDA1, DDC, DDX25, DENND2B, DIRAS1, DNAH17, DUSP14, EIF2AK3, EMX2, ESAM, EXOC2, FADS2, FAM153A, FBN3, FCER2, FGF22, FMC1, FTL, GIGYF1, GIPR, GLOD4, GML, GNLY, GPR146, GPRIN2, HHIPL1, HIC1, HIP1, HMG20B, HMGA1, HSPA12B, IFITM1, IFT80, IL10RB, IL4I1, KCNH2, KCNK7, KRT15, KRT79, KRTAP17-1, KRTAP19-4, KRTAP19-5, LCORL, LHX2, LRRC55, LSM7, LYPD2, MAGEA1, MCMBP, MEAK7, MIB2, MICALL2, MISP, MMD, MOGAT3, MRPL36, MTCL2, MVD, MYRF, NDUFS6, NHERF2, NHLRC1, NKX2-5, NNAT, NOP14, NOTCH1, NT5DC3, NUP62, OLA1, OR8B3, OR9A2, OSGIN1, P2RY11, PARP3, PARVG, PAX3, PBX2, PDE6A, PDPN, PLEKHG4, PLXNA1, PLXND1, POLR2L, POLRMT, POTEA, PRDM1, PRELID3A, PROCA1, PTPN6, PUS3, PUSL1, PYCR3, QSOX2, RAB21, RASA3, RGS19, RHCE, RPL8, SCO2, SEMA3G, SEMA6B, SIM1, SLC2A4RG, SMAD3, SMC4, SOWAHA, SPATC1L, SPEG, SSBP4, SST, SSTR5, STX3, SYMPK, TBKBP1, TBL3, TBXA2R, TCEANC2, TIRAP, TMC4, TMED3, TMEM186, TMEM59, TMEM59L, TMEM88, TNFRSF10A, TOR2A, TPM2, TSPAN32, TSPAN4, TSPY2, TUBB8, UNKL, VGLL4, ZHX2, ZNF517, ZNF747

Column: E10-01-0018_TableS04.xls-Expression_adipogenesis-Sym
Caption: [Supplemental Materials]
Genes (1334): A2M, AACS, ABCA1, ABCB10, ABCB6, ABCC4, ABCF1, ABI3BP, ABLIM3, ABTB1, ACACA, ACAT2, ACOT2, ACSL1, ACTB, ACTL6A, ACTN1, ACTN4, ACTR1B, ACTR3, ADAM10, ADAM15, ADAMTS5, ADAMTS6, ADAMTSL5, ADCY4, ADD1, ADH1A, ADHFE1, ADIPOR1, ADRM1, AEBP1, AGA, AHCYL1, AHDC1, AIFM2, AIMP2, AKAP8L, AKR1A1, AKR1B1, AKR1C3, ALDH16A1, ALDH1A3, ALDH3A2, ALDOC, ALG9, ALKBH2, ALPK2, ALPL, ALPP, AMT, AMY1C, ANAPC4, ANGPTL4, ANKRD13A, ANKRD37, ANO6, ANXA1, ANXA10, ANXA2, ANXA5, AOC3, AOX1, AP1S2, AP2A1, AP2A2, AP2S1, APCDD1L, APH1A, APH1B, APLP2, APOC1, APOD, APOL3, AQP7, ARAF, ARAP3, ARFGAP1, ARHGAP10, ARHGAP31, ARHGDIA, ARHGDIB, ARHGEF1, ARHGEF10, ARHGEF17, ARHGEF6, ARL16, ARMC1, ARMC5, ARPC5, ARRDC1, ASAP2, ASAP3, ASB13, ASCC2, ASH2L, ATF6, ATOSB, ATP13A2, ATP1B1, ATP2B4, ATP5MC2, ATP5MF, ATP6V1B1, ATXN1, ATXN10, AURKA, AURKB, AXIN2, B4GALT3, B4GALT5, B4GALT7, BAIAP2L2, BANF1, BAZ1A, BCAP31, BCAT1, BCDIN3D, BCL3, BCL7B, BCL9L, BCS1L, BEST1, BEX3, BGN, BIN1, BLCAP, BMI1, BMP1, BMPR2, BOC, BOLA1, BOLA3, BSCL2, BST1, BTF3, BUB1, BUB3, BUD31, C1RL, C5, CA12, CALCOCO1, CALD1, CALM2, CALR, CAMK1, CAMKK2, CAMLG, CAPN5, CAPNS1, CAPRIN2, CAPZA2, CAPZB, CARD10, CARM1, CAT, CAVIN3, CBFB, CBLB, CCDC69, CCDC85A, CCL2, CCN1, CCN2, CCNA2, CCND1, CCNI, CCNK, CD320, CDC20, CDC23, CDC42EP5, CDC7, CDCA4, CDCA5, CDK2AP1, CDK2AP2, CDK5RAP2, CDK9, CDKN3, CDO1, CEBPA, CEBPB, CEBPZ, CEMIP, CENPL, CENPQ, CENPT, CENPU, CENPV, CEP95, CERCAM, CERS2, CFD, CFDP1, CFLAR, CHAC1, CHCHD7, CHEK1, CHMP1A, CHPF, CHPT1, CIDEC, CISD1, CITED2, CKAP4, CKB, CKS2, CLCF1, CLCN6, CLEC11A, CLIC3, CLIC4, CLN5, CMBL, CMKLR2, CMTM3, CMTM7, CNBP, CNN1, CNN3, CNOT3, CNTNAP1, COASY, COBLL1, COL11A1, COL1A1, COL1A2, COL3A1, COL4A5, COL5A2, COL5A3, COL8A2, COMMD2, COMMD3, COPG2, COPS3, COPS4, COPZ2, COQ5, COQ8A, CORO1C, COX15, COX20, COX6B1, COX7A1, CPSF1, CPSF4, CPT1C, CRBN, CREG1, CRELD2, CRIM1, CRIP1, CRIP2, CRISPLD2, CRLF1, CSAD, CSNK1D, CSNK1E, CSNK2A2, CSRNP1, CSRP1, CSRP2, CTCF, CTDSP2, CTNNAL1, CTSB, CTSD, CTSL, CTSZ, CUTC, CWC27, CXCL1, CXCL6, CXXC1, CYB5A, CYB5D2, CYB5R3, CYP27A1, CYP2U1, DAAM1, DACT1, DAPK3, DBI, DBNDD2, DCAF7, DCBLD2, DCTN1, DCXR, DDAH1, DDAH2, DDIT3, DDIT4, DDX19A, DDX49, DEK, DELE1, DERL2, DEXI, DGCR6, DHCR24, DHCR7, DHRS7, DIAPH1, DLD, DNAJB2, DNAJC7, DNAJC9, DOCK11, DOCK5, DOK4, DPP9, DPT, DPYSL3, DPYSL4, DRAM1, DRAP1, DROSHA, DSN1, DSTYK, DUS1L, DUSP14, DUSP23, DUSP3, DYNC2I2, DYNLT1, DYNLT3, EBF3, EBNA1BP2, EBP, ECE1, ECH1, ECM1, EFEMP2, EFHD1, EFHD2, EGR1, EHD1, EHD4, EIF3H, EIF3L, EIF3M, EIF4A2, EIF4EBP3, EIF4H, EIPR1, ELAPOR2, ELF1, ELOVL5, EML2, EMP3, ENG, ENO1, ENO3, ENTR1, EPB41L2, EPB41L3, EPDR1, EPHA2, EPHX1, EPM2AIP1, EPRS1, ERCC6, ERGIC2, ESYT1, EVA1A, EXOC1, EXOSC6, EXOSC9, EZR, FABP4, FADS1, FADS2, FAF1, FAM114A1, FAM117B, FAM180A, FAM3C, FAM43A, FAP, FASN, FBXO5, FCRLB, FEN1, FER, FEZ1, FGL2, FH, FHIP2A, FICD, FIZ1, FKBP10, FKBP14, FKBP4, FKBP5, FLNA, FLNB, FLNC, FLOT2, FMN2, FN3KRP, FNTA, FNTB, FOS, FOXO1, FPR1, FRMD6, FSCN1, FSTL1, FSTL3, FTH1, FTSJ1, FUCA1, FURIN, FZD4, FZD6, FZD7, G0S2, G6PD, GABARAPL1, GALNT1, GAMT, GAREM1, GAS1, GATAD2B, GATB, GBF1, GBGT1, GBP1, GCLM, GDI1, GDPD5, GFOD2, GFPT2, GFUS, GHR, GIPC1, GK5, GLI3, GLOD4, GLS, GLT8D2, GLTP, GM2A, GNAI2, GNB1, GNB2, GNB4, GNE, GNG5, GNPDA1, GOLPH3, GOT2, GPC2, GPC4, GPD1, GPNMB, GPR137B, GPX3, GPX7, GRAMD1A, GREM1, GRK6, GSDMB, GSDME, GSR, GSTA4, GSTM2, GUK1, GYG2, GYPC, GYS1, H1-10, H2AC20, H4C3, HACD1, HADH, HCFC1R1, HDHD5, HEBP1, HECTD1, HEG1, HELZ2, HERC2, HERC4, HES1, HFE, HIF1A, HILPDA, HIPK2, HLA-DMA, HMGB2, HMGCR, HMGCS1, HMGN4, HMGN5, HNRNPA1, HRH1, HSD17B11, HSD17B12, HSD17B4, HSP90AB1, HSPA1A, HSPA1B, HSPB6, HSPB8, HSPE1, HTRA1, HTRA3, HYI, IDH1, IDI1, IER3, IFI30, IFITM3, IFNAR1, IFNGR1, IFT52, IGFBP3, IGFBP6, IGFBP7, IL1B, IL1R1, IL6, IMMP2L, IMP4, IMPA2, INHBB, INO80E, INPP5A, INPPL1, INSIG1, INTS6, INTS9, IPO5, IPO9, IQGAP1, IRF1, IRS2, ISCU, ISLR, ITGA11, ITGB1, ITPK1, ITPR3, IWS1, JOSD2, JUND, KAT2A, KAZALD1, KCNG1, KCNK6, KCTD15, KCTD20, KCTD9, KDELR1, KDELR2, KDELR3, KDM5C, KIAA1671, KIDINS220, KIF14, KIF20B, KIF21A, KIF5B, KIF7, KIFBP, KLC1, KLF13, KLF2, KLF6, KLHL12, KLHL22, KLK3, KNTC1, KPNA1, KPNA3, KPNB1, KRT7, LACTB2, LAMA4, LAMA5, LAMB1, LAMB2, LAMC2, LAMP2, LANCL1, LARP4B, LDHA, LDLR, LDLRAD3, LDOC1, LEO1, LEP, LEPROT, LETMD1, LGTN, LHFPL2, LIMCH1, LIMS2, LIN54, LIN9, LMCD1, LMF2, LMNA, LMO2, LOX, LOXL1, LOXL3, LPCAT1, LPCAT3, LPCAT4, LPIN1, LPXN, LRP8, LRRC32, LRRC42, LRRC47, LRRC58, LRRC8D, LSAMP, LUM, LY6E, LYPLAL1, MACROD1, MACROH2A2, MAD1L1, MAFB, MALL, MALT1, MAMDC2, MAN2B1, MANBA, MAP1A, MAP2K2, MAP3K1, MAP3K11, MAP3K5, MAP4K5, MAPK13, MAPK3, MAPK8IP3, MARCHF2, MARCKSL1, MARF1, MAT2A, MBOAT2, MCM2, MCM3, MCM5, MCU, MCUB, MCUR1, MDK, ME1, MED10, METRNL, METTL27, MFAP5, MFGE8, MGAT1, MGLL, MGRN1, MGST1, MGST3, MICALL1, MICU1, MIER2, MKLN1, MLF2, MLH1, MLLT6, MNT, MORF4L2, MOV10, MPDU1, MPND, MPRIP, MPZL1, MRGPRF, MRPL12, MRPL32, MRPL45, MRPL53, MRPS21, MRPS27, MRRF, MRTFA, MSMO1, MSN, MST1, MT1F, MT1G, MT1M, MT1X, MTHFD1, MTHFD1L, MTMR6, MUTYH, MVP, MXRA8, MYH10, MYL5, MYL6B, MYL9, MYO10, MYO1C, MYOF, NAAA, NACA, NANS, NAP1L3, NAP1L4, NAPRT, NARF, NAT10, NAT9, NAV3, NCAPD2, NCBP2, NCEH1, NCK2, NDC1, NDEL1, NDUFA2, NDUFA6, NDUFA8, NDUFA9, NDUFB5, NDUFC1, NECTIN2, NEK6, NEU1, NFIL3, NFIX, NIBAN2, NID1, NIFK, NIP7, NIPAL3, NIPSNAP3A, NIT2, NLGN2, NMB, NMI, NMRAL1, NMT1, NNMT, NOB1, NOCT, NOMO1, NOP14, NOP53, NPAS2, NPC2, NPLOC4, NPR3, NR1H2, NR1H3, NR4A2, NRBP1, NRM, NRSN2, NSDHL, NSMF, NSUN3, NT5C2, NT5C3B, NT5E, NTF3, NTN4, NUCB2, NUDT16, NUDT18, NUDT22, NUDT3, NUP188, NUP205, NUP42, NUSAP1, OAF, OCEL1, OFD1, OLFML2B, OMA1, ORC3, ORC6, ORMDL1, OSBPL8, OSGIN1, OXTR, P2RY11, P3H2, P3H4, P4HB, PA2G4, PABPC1, PAFAH1B3, PANX2, PAPPA, PAPSS2, PAQR4, PARK7, PARN, PARVA, PBX1, PCCA, PCDH18, PCK2, PCMTD1, PCNX1, PCOLCE2, PCSK7, PCSK9, PDE1C, PDE7B, PDGFD, PDGFRB, PDLIM7, PECR, PEDS1, PEF1, PENK, PEX11A, PFKFB3, PFKM, PFN1, PGAM4, PGBD3, PGD, PGM1, PGM2, PGM3, PHACTR2, PHAX, PHLDB1, PHLDB2, PHTF2, PHYH, PI16, PID1, PIEZO1, PIGM, PIGQ, PIK3R2, PIM1, PIP4P2, PIP5K1C, PIR, PISD, PJA2, PKM, PLA2G4A, PLAAT3, PLAAT4, PLAC9, PLAGL1, PLAUR, PLCD3, PLCG1, PLCXD1, PLEKHA3, PLEKHF1, PLIN2, PLOD2, PLOD3, PLP2, PLPP1, PLS3, PMP22, PODN, POGLUT3, POLA2, POLD1, POLR1C, POLR1E, POLR1H, POLR2G, POLR3B, POMC, POP1, POR, POSTN, PPFIBP2, PPME1, PPP1R13L, PPP1R18, PPP2CA, PPP2R1A, PPP6R3, PPTC7, PRC1, PRDM8, PREB, PRIM1, PRKCA, PRKRIP1, PRMT2, PRPF19, PRPF8, PRPS1, PRR16, PRR3, PRRC2A, PRRC2C, PRRT3, PRSS23, PRUNE2, PSAP, PSG9, PSMB10, PSMD1, PSMD2, PSME3, PSTPIP2, PTBP3, PTGER2, PTGIS, PTGR1, PTGS1, PTGS2, PTMS, PTPN11, PTPRK, PTPRM, PTTG1, PUF60, PVR, PXN, PYCR1, QSOX1, RAB11FIP3, RAB11FIP5, RAB13, RAB1B, RAB20, RAB24, RAB34, RAB3B, RAB5C, RAC2, RAD23A, RAF1, RAI14, RANBP1, RANBP9, RASD1, RBBP7, RBFOX2, RBM23, RBM33, RC3H2, RCL1, RDX, RECK, RELN, RETREG2, RETSAT, REV3L, REXO4, RFTN2, RGMA, RGS2, RGS4, RHBDF1, RHOA, RHOB, RHOC, RNASEH2A, RNASET2, RNF130, RNF145, RNF150, RNF187, RNF44, ROGDI, RPAIN, RPIA, RPL10A, RPL12, RPL13, RPL13A, RPL14, RPL26, RPL28, RPL31, RPL35A, RPL37, RPL39, RPS13, RPS15A, RPS17, RPS20, RPS27A, RPS4X, RPS6, RPS6KA4, RPS6KB2, RPS9, RRBP1, RRM1, RRS1, RSAD1, RXRB, S100A10, S100A13, S100A16, S100A3, S100A4, S100A6, SAC3D1, SACM1L, SAFB, SAMD1, SAMM50, SAT1, SAV1, SBF1, SBNO2, SBSPON, SCAP, SCARA3, SCARB1, SCD, SCG5, SCPEP1, SCRG1, SCUBE3, SCYL1, SCYL2, SDC4, SDCBP2, SDHA, SDHAF3, SEC11C, SEC24D, SEC62, SECISBP2, SELENOI, SELENON, SELENOW, SEMA7A, SERAC1, SERINC2, SERPINB8, SERPINE1, SERPINE2, SERPINF1, SERPINH1, SERTAD2, SETMAR, SF3A3, SF3B2, SFRP1, SFRP4, SGCE, SGCG, SGK1, SGPP1, SH2B1, SH2D4A, SH3BGRL3, SH3GLB2, SH3PXD2B, SHB, SHC1, SHKBP1, SIL1, SIRT2, SLC11A2, SLC12A9, SLC16A2, SLC16A3, SLC20A1, SLC25A19, SLC25A22, SLC25A28, SLC25A4, SLC25A6, SLC26A6, SLC27A3, SLC29A4, SLC30A9, SLC33A2, SLC38A5, SLC39A1, SLC39A10, SLC3A2, SLC41A1, SLC43A2, SLC44A1, SLC4A2, SLC66A2, SLC7A11, SMAD6, SMAP2, SMARCD2, SMC2, SMIM3, SMPD1, SMPDL3A, SMS, SMTN, SNAI1, SNN, SNRPA1, SNX25, SNX33, SOD3, SORCS2, SORT1, SOX13, SP2, SPAG5, SPARC, SPATA2L, SPCS2, SPDL1, SPIN4, SPNS1, SPOCK1, SPON1, SPRED2, SPSB1, SPSB3, SPTAN1, SQLE, SQSTM1, SRF, SRGAP1, SRM, SRP72, SRPRA, SRPX, SRPX2, SRRM2, SRSF5, SRXN1, SSBP1, SSBP2, SSPN, SSR4, SSU72, ST13, ST3GAL5, ST6GALNAC4, STAMBPL1, STAT5A, STAT5B, STC1, STEAP1, STEAP2, STIL, STING1, STK3, STOM, STRN4, STXBP2, SULF1, SURF1, SYAP1, SYMPK, SYNC, SYNCRIP, SYT15, TACC3, TAF12, TAF6, TAGLN2, TALDO1, TBC1D16, TBC1D17, TBC1D2, TBC1D8, TBCB, TBL1X, TCEAL4, TCEAL9, TCF7L2, TDRD1, TDRD7, TENT5A, TERF2IP, TESK2, TEX261, TFAM, TFPI, TGFB1I1, TGFBI, TGFBR3, THAP11, THAP12, THBS1, THOP1, THRA, THY1, THYN1, TIMP2, TIMP3, TIMP4, TINAGL1, TKT, TLE1, TLN2, TM4SF1, TM7SF2, TMEM106C, TMEM115, TMEM119, TMEM131, TMEM134, TMEM140, TMEM14B, TMEM167A, TMEM183A, TMEM184B, TMEM200A, TMEM205, TMEM42, TMEM47, TMEM59L, TMEM97, TMEM98, TMUB1, TNC, TNFRSF11B, TNFRSF12A, TNFRSF14, TNFRSF1B, TNFRSF21, TNS3, TOP2A, TOR3A, TPM2, TPM4, TPRKB, TPST1, TPST2, TPX2, TRABD, TRAPPC6A, TRIB1, TRIB2, TRIB3, TRIM22, TRIM28, TRIP12, TRIP13, TRPV2, TSC22D4, TSEN2, TSFM, TSHZ3, TSPAN14, TSPAN6, TSPO, TTLL12, TUBA1A, TUBA1B, TUBA1C, TUBB, TUBB2A, TUBB3, TUBB4B, TUBB6, TWNK, TXNRD1, TYMS, TYSND1, UBALD1, UBAP2L, UBE2C, UBE2H, UBE2N, UBE2T, UBN1, UBTD1, UBXN6, ULBP2, UNC50, UNC5B, USP14, USP5, UXT, VAMP3, VASN, VASP, VAT1, VEGFC, VGLL3, VGLL4, VPS18, VPS39, VRK1, WARS1, WASF3, WBP4, WDR1, WDR73, WDR81, WEE1, WFS1, WNK4, XPR1, XRCC5, YME1L1, YPEL2, YTHDF2, YWHAB, YWHAH, ZBTB48, ZC3H8, ZCCHC14, ZCCHC17, ZCWPW1, ZDHHC12, ZDHHC3, ZDHHC8, ZFAND5, ZFP90, ZFR, ZNF207, ZNF25, ZNF277, ZNF281, ZNF317, ZNF358, ZNF580, ZNF746, ZNF791, ZNFX1, ZSCAN21

Column: E10-01-0018_TableS04.xls-Expression_adipogenesis-Number_of_differentially_expressed_entities_1559_of_which_702_are_upregulated_1_6-fold_and_857_are_downregulated_1_6-fold; E10-01-0018_TableS04.xls-Expression_myogenesis-Number_of_differentially_expressed_entities_933_of_which_444_are_upregulated_1_6-fold_and_489_are_downregulated_1_6-fold
Caption: [Supplemental Materials]
Genes (13): CEBPA, FABP4, LEP, LPL, MYF5, MYO1C, MYOD1, MYOG, PAX3, PAX7, PLPP1, PPARG, RASD1

Column: E10-01-0018_TableS04.xls-Expression_myogenesis-Symbol
Caption: [Supplemental Materials]
Genes (785): A2M, ABCA1, ABCC3, ABI3BP, ABLIM3, ACAT2, ACCS, ACOT9, ACOX3, ACTA2, ACTG1, ACTG2, ACTL6A, ACTN2, ADAMTS1, ADAMTS4, ADAMTS9, ADAMTSL2, ADGRF5, ADM2, ADRA1B, AFMID, AGO2, AGRN, AHCYL1, AK1, AKR1C3, ALDH1A1, ALPK2, ALPL, ANAPC10, ANGEL1, ANLN, ANO2, ANXA5, AP1S2, AP4E1, APOC1, AQP1, ARHGAP31, ARHGEF3, ARL4D, ASAP1, ASXL2, ATG9A, ATOH8, ATOX1, ATP1A1, ATP1B1, ATP2B1, ATP6AP1, AURKA, AURKB, AVPI1, B4GALT5, BANF1, BASP1, BBS1, BBS4, BBS9, BCAR3, BCCIP, BGLAP, BGN, BHLHE40, BLCAP, BLTP2, BNIP3, BOC, BOLA3, BOP1, BRD1, BRIX1, BTBD2, BUB1B, BUD31, C1QL4, CABP7, CALCOCO1, CALU, CAP1, CAPN6, CAVIN1, CBR1, CCBE1, CCDC102A, CCDC92, CCL2, CCN2, CCNA1, CCNA2, CCNB2, CCND2, CCPG1, CCT6A, CCT7, CD24, CD68, CD9, CDC20, CDC42BPB, CDC42EP2, CDC50A, CDCA3, CDCA5, CDCA8, CDK11A, CDK5RAP2, CDKN1C, CDKN3, CDR2L, CDS2, CEBPZ, CEMIP, CEMIP2, CENPE, CENPF, CENPM, CEP55, CERT1, CHCHD4, CHERP, CHMP1B, CHPF, CHRD, CHST7, CILP, CKAP2L, CKAP4, CKLF, CKM, CKMT2, CKS2, CLDN5, CLIC4, CLN5, CLSTN2, CMBL, CMTM3, CNKSR3, CNN3, COL15A1, COL16A1, COL1A1, COL22A1, COL4A1, COL4A2, COL6A1, COL8A2, COMP, COQ10B, COQ9, CORO2B, COX4I1, CPE, CPS1, CPT1C, CSRNP1, CSRNP2, CSRP1, CTSF, CTSV, CTSZ, CUEDC1, CYB5D2, CYP1B1, CYRIA, CYTL1, CYYR1, DAAM2, DAB2, DACT1, DAP, DAP3, DCP1A, DCUN1D3, DDIT4, DDX39A, DEFB103B, DEPDC7, DHX38, DKK1, DLGAP5, DLL1, DMAP1, DMC1, DNAJA3, DNM1L, DNTTIP1, DOCK1, DOCK6, DOK4, DPYSL3, DRAM1, DTL, DUS3L, DUSP18, DUSP5, DYNC1LI2, EBNA1BP2, ECD, ECHDC2, EDA2R, EEF1A2, EGR2, EHD1, EIF1AX, EIF1AY, EIF2AK2, EIF3E, ELMOD1, EMC1, EPB41L3, EPN1, ERRFI1, EVA1A, EXOC3, EXOG, EXOSC2, EXT1, EXTL1, F2R, F8A1, FADS1, FADS2, FAM107B, FAM43A, FAM8A1, FAP, FASTKD2, FBLN1, FBLN5, FBN1, FBXO5, FCHSD2, FEN1, FKBP11, FKBP4, FKBP5, FLOT2, FLVCR2, FNDC1, FNDC5, FOS, FOSB, FOXN2, FRMD4A, FST, FSTL1, GABARAPL2, GADD45G, GALNT2, GAS6, GATM, GBF1, GCNT3, GDF6, GDPD5, GINS2, GLIPR1, GLS, GMNN, GNL2, GNL3L, GNPTG, GPAT3, GPNMB, GREM1, GRPEL1, GSTM3, GTF2E1, GTF2H3, H2AC18, H2AC20, H4C3, HBEGF, HCST, HDAC6, HEBP1, HEMK2, HERPUD2, HES1, HES6, HIGD1A, HIVEP1, HMGB2, HMGCR, HMGN2, HMOX1, HNRNPH1, HOXC8, HPRT1, HSD17B6, HSPA1B, HSPB8, ICMT, ID1, ID3, IER3, IFRD2, IFT52, IGFBP3, IGFBP4, IGFBP7, IL10RB, IL6, INS-IGF2, INSIG2, IPO7, IQGAP3, IRS1, IRX3, ISG20L2, ISOC1, ISOC2, ISYNA1, ITGA1, ITGA10, ITGA11, ITGB2, ITM2C, IVD, JAK1, JAM2, JARID2, JPH1, JSRP1, KCNB1, KCTD12, KDM3B, KDM5B, KIAA0513, KIF11, KIF20A, KIF2C, KIF5B, KLF11, KLF9, KPRP, KRT17, KRT34, KRT80, LANCL2, LCE3A, LDB3, LDLR, LFNG, LGMN, LHFPL2, LIAS, LIF, LIMS2, LMBR1L, LMBRD1, LMCD1, LPAR2, LRCH4, LRRC32, LRRN1, LTBR, LUZP1, LY96, LYAR, LYN, M6PR, MACROD1, MAD2L1, MAD2L2, MANBA, MAP1A, MAP1LC3B, MAP1LC3C, MAP3K14, MAP3K5, MAP4, MARCHF6, MAST3, MAU2, MCM4, MCM5, MCOLN1, MED6, MELK, METTL5, MFAP4, MGST3, MICA, MICAL1, MICALL1, MIER1, MIX23, MMP11, MMP2, MOAP1, MPZL1, MRAS, MRPL1, MRPL12, MRPL24, MRPL52, MRPS21, MRRF, MSMO1, MST1, MTERF3, MTMR14, MTOR, MYBPH, MYF5, MYH3, MYH6, MYL2, MYL3, MYL6, MYO18B, MYO9B, MYOG, MYOM1, MYPN, NAGPA, NAT10, NAT14, NCAPG, NCOA7, NCS1, NDC80, NDRG3, NDRG4, NECAP2, NEMF, NET1, NETO2, NEXN, NFIC, NFKBIA, NGF, NGFR, NHSL3, NIP7, NIPAL3, NIPSNAP1, NKX3-1, NME3, NMRK2, NOP56, NOX4, NPC1, NPC2, NPTX2, NQO1, NRDC, NUCKS1, NUCLEOLIN, NUDT14, NUSAP1, NUTF2, NXN, OBSL1, OCIAD2, OLFML2A, OSBPL1A, OSGIN1, OSTF1, OTUD1, OXTR, P3H3, PA2G4, PACS2, PAFAH2, PAK1IP1, PALM, PBK, PBXIP1, PCBP2, PCDH19, PCDH9, PCED1B, PCK2, PCLAF, PCSK9, PCYOX1, PDCD6IP, PDCD7, PDGFRB, PDIA6, PDLIM7, PELP1, PES1, PFDN1, PGAM1, PGAM4, PGK1, PGRMC2, PHAX, PHB2, PHF5A, PHGDH, PHTF1, PIK3R2, PIMREG, PIP5K1C, PIR, PISD, PITRM1, PKD2, PKNOX2, PLAC9, PLEKHA1, PLEKHB2, PLEKHG2, PLIN3, PLS3, PLTP, PLXDC2, PNMA1, PNPLA2, PNPLA6, PNPLA7, POLR1E, POMT2, POP1, POSTN, PPA1, PPFIBP2, PPIA, PPL, PPP1R13L, PPP1R27, PPP1R7, PPP2R1A, PPP2R5E, PPP6R3, PRC1, PREB, PRICKLE1, PRKAB1, PRKAB2, PRKAG2, PRKCH, PRR7, PRRX1, PSAP, PSENEN, PSMA6, PSMC4, PSMC6, PSME2, PTGER2, PTH1R, PTOV1, PTPN1, PTTG1, PYCR1, RAB11FIP5, RAB32, RAB5C, RAD51AP1, RAMP1, RANBP1, RASA3, RBCK1, RBM42, RBMX, RBP1, RCSD1, RDH10, RERE, RGS11, RGS19, RGS4, RHOB, RHOBTB3, RING1, RMND1, RND3, RNF19B, RNF44, RPAP2, RPF2, RPL10A, RPL23A, RPL26, RPL29, RPL7L1, RPRD2, RPS15, RPS26, RPS5, RPS6KA4, RPS6KB2, RPS7, RPUSD3, RRAD, RSL1D1, RSPRY1, RUFY1, RUVBL2, RXRA, S100A10, SACK1D, SACK1H, SCG5, SCO1, SCRG1, SCYL1, SELENON, SELENOW, SERGEF, SERPINA3, SERPINE2, SERTAD4, SFXN3, SGCG, SGK1, SGPL1, SH2B2, SH3PXD2A, SH3PXD2B, SHARPIN, SHD, SIDT2, SIRPA, SIX1, SKIC2, SKIC3, SKP2, SLC12A8, SLC1A5, SLC20A1, SLC25A10, SLC25A22, SLC25A38, SLC31A1, SLC35B2, SLC35E1, SLC46A3, SLC4A2, SLC6A9, SLC8B1, SLN, SMAD3, SMAD7, SMPX, SMS, SNAPC1, SNRPC, SNRPD3, SORCS2, SORT1, SOX15, SOX8, SPAG5, SPATA18, SPATA20, SPIDR, SPINT2, SPOCD1, SPOCK1, SPRY2, SPTAN1, SRL, SRRM2, SRSF10, SSH1, ST6GALNAC4, ST8SIA5, STAMBPL1, STAT2, STK32B, STK38L, STK39, STRADB, STXBP6, SUCLG2, SULF1, SUMF2, SYNPO2L, TACC1, TACC3, TBC1D19, TBCB, TBCCD1, TBCE, TCEAL7, TCP1, TCTN1, TDRD1, TEAD2, TENT4B, TFE3, TFG, TFPI, TFRC, TGFB1I1, TGFB3, TGFBRAP1, TGM2, THBS2, THOP1, THUMPD2, THY1, TIMM8A, TIMP1, TIPE3, TK1, TLNRD1, TM4SF4, TMCC2, TMEM106C, TMEM158, TMEM171, TMEM200A, TMEM38B, TNFAIP6, TNFRSF12A, TNNC1, TNNT1, TOMM20, TOMM40, TOP2A, TOR1B, TP53BP1, TPI1, TPM2, TPP2, TPRG1L, TPST2, TPX2, TRIB1, TRIB3, TRIM38, TRIM55, TSNAX, TSPAN5, TSPAN9, TSR1, TUBB4B, TUSC1, TYK2, TYMS, UBAC2, UBE2C, UBE2D4, UBE2H, UCHL1, UCHL5, UGCG, UHRF1, USF1, USP10, UTP4, VASH2, VASN, VBP1, VCAN, VEGFC, VGLL4, VPS18, VPS25, VWCE, WASHC1, WBP2, WDR82, XAB2, XIAP, XIRP1, XRCC6, YME1L1, YPEL2, YPEL3, YTHDF1, YY1, ZBTB4, ZBTB43, ZBTB47, ZEB1, ZFAND6, ZHX2, ZNF14, ZNF148, ZNF154, ZNF395, ZNF556, ZNF562, ZNF777
